Gene lists read by software from the paper's tables and supplementary files (Rummagene). Names were converted to human gene symbols, whatever the organism studied; row order is not kept.

Genes (13): ACTA2, BGLAP, BMP2, COL1A1, COL3A1, COL5A1, MMP2, MMP9, RPL29, RUNX2, SPP1, TGFB1, VIM
Column: 41598_2025_Article_31070.nxml-Table_1-Gene

Paper: PMC12715251
